Gene lists read by software from the paper's tables and supplementary files (Rummagene). Names were converted to human gene symbols, whatever the organism studied; row order is not kept.

Genes (5): NOS3, MMP9, FGF2, MMP2, GAPDH
Column: main.nxml--Gene; main.nxml--Gene_Name
Caption: software. Specific primer sequences and the PCR reaction set-up were given in Table 1, **Table 2**  The amplification conditions are as followsFGF2MMP2MMP9NOS3VEGF(165/190)GAPDH

Paper: PMC10776434
